Paper: PMC2077341
Gene lists read by software from the paper's tables and supplementary files (Rummagene). Names were converted to human gene symbols, whatever the organism studied; row order is not kept.

Column: 1471-2164-8-294-S6.xls-Feuil1-Actin_isoform
Caption: actin, alpha 1, skeletal muscle (ACTA1, NM_001100), actin, alpha 2, smooth muscle, aorta (ACTA2, NM_001**6**)  Additional file 6Primers used for PCR amplification of the actin isoforms  Click here for file
Genes (6): ACTG2, ACTB, ACTG1, ACTC1, ACTA2, ACTA1
